Paper: PMC3881271
Gene lists read by software from the paper's tables and supplementary files (Rummagene). Names were converted to human gene symbols, whatever the organism studied; row order is not kept.

Column: v1.xml-Table_1-Gene
Genes (37): ANXA1 BCL3 CCL2 CCR2 CHI3L1 DLL1 FAS GDF15 ICAM1 IL15 IL6R IRAK3 KLRC1 KLRC2 LGALS1 LGALS3 LPXN LTBP1 LYN MICB MR1 NOD1 PRDM1 PTGER4 RAB27A RELB SATB1 SERPING1 SHC1 SOX11 SWAP70 TGFBR2 TIMP1 TNFAIP3 TNFRSF14 TNFRSF1A TNFSF4
